Paper: PMC11617708
Gene lists read by software from the paper's tables and supplementary files (Rummagene). Names were converted to human gene symbols, whatever the organism studied; row order is not kept.

Column: mmc3.xlsx-Human-Target_gene
Genes (380): ELF2, FBXO28, TNRC6B, WNK3, PRRG4, AIF1L, RHOB, ADNP, SOX6, COQ10B, RSAD2, PLEKHA1, MBNL1, FHDC1, ESM1, ZSWIM6, CRYBG2, VTA1, JPH1, PRKCE, MATN2, SUZ12, VCL, ROBO2, PDZD2, HYCC2, FRS2, RYBP, ZFP36L2, AP5M1, CMC1, RAVER2, RBM22, RNF111, KBTBD6, PDCD4, CBX4, PHF14, FIRRM, KCNA1, MINDY2, TADA2A, GAB1, TIGD2, PURG, SPART, RAB11A, GXYLT1, PRP4K, SCML2, STAG2, YAP1, FCHO2, SOX5, TRMT5, ALX4, LCOR, RNF24, RALGPS2, TRIM33, MCMBP, SOX7, KLHL15, BRWD3, CDKN2C, TGFBI, PITX2, PCSK6, KLF12, MYCL, TMEM260, BCL11B, WWP1, BCAS3, BRWD1, DNAJB14, C11orf87, ATXN3, RP2, FGF7, CHD7, RGS7BP, RMND5A, ST3GAL6, MEF2C, HRK, RAD21, CCR7, PTGR3, DAZL, VHL, RTN4, FMN1, NPAS3, KLF9, TNKS, UBR3, SNX29, FGD4, CHIC1, VASH2, C17orf75, AP1AR, MAPK1, THRB, RELCH, RASA1, TAGAP, SNTB2, BMPR2, ARMC10, TSPAN2, SASH1, RSRC2, BCL2, JAG1, DNAJA2, PYGO1, GLIS2, SEMA3A, PTPN9, MPRIP, MEIS1, KLF3, SOWAHC, IL6R, SATB1, TMEM170A, MEGF9, PFKM, FZD8, FBXO11, CNTFR, GLYR1, MSX1, NETO2, FAM13A, THBD, LIFR, DAG1, S100A10, SKI, SESN3, NFIB, CADM1, MAP3K1, MAP3K8, FASLG, NIPBL, SRSF3, HIPK3, FOXP2, PBRM1, PDE3A, GMFB, TNS1, MBNL3, POM121C, MIA3, XKR6, KCNK10, FAM107B, IL6ST, MTMR12, RASEF, PPP3CA, ADGRG2, MTHFD1, RPP25, EXTL3, MTAP, ARMCX1, ACVR1C, ABCD2, CADM2, CASKIN1, SLMAP, BCL7A, PTPN14, CDK6, AGO2, PAN3, SCRN1, LMBR1, SPRY2, SESTD1, CREBRF, EGR3, FOXG1, FAT3, PCBP2, GTPBP1, SLC8A3, PPP1R3B, PURA, DCAF7, BOLL, TNPO1, MXD1, FGF18, CCDC171, RECK, FOXP1, PAIP2B, ZBTB47, TLK2, KDM7A, KLF5, PLD1, RDX, SLC10A7, RNFT1, NELL2, RAB22A, NIPAL1, ANKRD46, SPRY4, RASA2, PPP1R3A, GPC4, MKX, STAT3, POC1B, EHD1, TRPM7, MARCHF6, GLCCI1, AKIRIN1, GATAD2B, MAPK10, GABRB2, ABHD10, PELI1, ASF1A, NTF3, NHS, ACVR2A, ZNF704, ZNF367, CNOT6, TIMP3, SPPL3, CPEB3, NFIA, KRIT1, DUSP8, TENT5A, MRPL45, ETNK1, SLC30A10, KLF6, ALX1, SPRY1, CYB5R4, ANKRD33B, CCL22, XKR4, RETSAT, LANCL1, KBTBD7, TIAM1, BTG2, AP3M1, SERP1, LEMD3, MICAL2, TESK2, AGO4, CREBL2, HNRNPU, UBN2, MSL1, TNPO3, CCL1, WNT2B, SNX19, IFFO2, HECTD1, MOSMO, LRRC57, CCL20, SNX11, CSRNP3, UNC80, PURB, HNRNPK, GRAMD2B, STRN, ACBD5, MRPL49, EIF4EBP2, KPNA4, METAP1, KLHL42, BNC2, LRP6, CD47, TET1, NAA50, SEMA3E, PIKFYVE, YOD1, MSH2, TENM4, CRIM1, PLAG1, HGF, SAMD8, PI15, OSR1, MBLAC2, RBMS3, BMP3, EPHA4, SKP2, BAHD1, SMAD7, SOCS6, AAK1, SLC2A4RG, HDAC9, MCAM, FTO, CNOT8, ZNF207, SRL, SLC16A10, ERG, RASGRP1, ZBTB8A, PDZD8, RBPJ, XKR8, TGFBR2, ZCCHC3, GID4, HSPA13, MARCHF5, PCBP1, PAG1, BEST3, UBE2D3, NUDT5, ARHGEF12, SMARCD1, TBX2, EDNRB, RFFL, ARHGAP24, IL12A, SOX2, SESN1, TRAPPC8, DNAJC16, PIK3R1, MAP2K3, ROR1, PSRC1, NBEA, DST, OLR1, STK40, MICALL1, NECTIN3, GTPBP10, KAT6A, NEGR1, RPS6KA3, EFNA2, ST6GAL1, RPRD1A, CD69, NFAT5, DCUN1D3, COL4A1, PANK3, TGFB2, DMRTC1B, CDC25A, GNG12

Column: mmc3.xlsx-Rat-Ortholog_of_target_gene
Genes (232): THBD, EPHA4, MAPK1, DNAJA2, YAP1, PURA, PLEKHA1, VCL, ARHGAP24, PCSK6, ZFP36L2, MINDY2, SEC22C, PTGR3, SOWAHC, KLHL42, SGMS2, TGFBI, PIK3R1, AKIRIN1, MTHFD1, NIPBL, CASKIN1, PURG, SMARCD1, CRIM1, SLC10A7, KBTBD7, NFIA, KCNA1, RECK, LEMD3, NBEA, AP1AR, MEGF9, SRSF3, RHOB, BNC2, GATAD2B, PRP4K, DNAAF9, PDZD8, UBE2D3, JAG1, RNF24, ZKSCAN5, SPRY1, BTG2, CBX4, RNF111, JPH1, RNF20, ABCD2, EHD1, KPNA4, SOX5, PJA2, MEF2C, KDM7A, CHIC1, PBRM1, ZNF367, RBMS3, TMEM170A, ACBD5, RELCH, PDZD2, MCAM, GATA2, RTF1, MOSMO, TNRC6B, FAM107B, MID2, KBTBD6, MTMR12, SLC30A10, SOX7, KLHL15, CNTFR, SKP2, SATB1, SRL, ASF1A, GLCCI1, MYT1L, LCOR, THRB, CRLS1, CSRNP3, GABRB2, CD47, PITX2, CPEB3, TRIM33, HS3ST1, ABCB7, IL12A, RPS6KA3, IFFO2, ESYT2, PAIP2B, FZD8, RMND5A, TNS1, ELF2, CRYBG2, MTAP, CXCL10, CCL1, HNRNPU, PPP3CA, PPP1R3B, STAG2, TIMP3, ALX1, SNX29, CNOT6, TMEM260, ADGRA3, ROBO2, UNC80, NOTCH2, TIAM1, ZNF704, AGO2, EGR3, SMAD7, RASGRP1, CREBL2, CHD7, CREBRF, ZSWIM6, HNRNPK, MBNL1, RASA1, LRRC57, FGF18, YOD1, MAP3K1, PELI1, SESN3, BCL2, CADM2, PLD1, ADGRG2, BAHD1, STRN, SERP1, MATN2, SEMA3A, PHF14, MYO5A, SPPL3, SCRN1, NAA50, PCBP1, WWP1, ADNP, FRS2, NTF3, STAT3, SPRY2, SPART, FBXO11, FCHO2, TAGAP, TRAPPC8, FMN1, BRWD3, STK40, GLIS2, ACVR2A, AP5M1, TNPO1, OSR1, TERF2, CDC25A, AP3M1, MPRIP, PLAG1, NPAS3, POM121C, HIPK3, NFIB, RBPJ, BOLL, IL6R, UBR3, PCBD1, SUZ12, DUSP8, GLYR1, BCL11B, SOX2, ZCCHC3, MSX1, PCBP2, RPP25, PPP1R3A, RALGPS2, DAG1, ARMCX1, ARHGEF12, PURB, CADM1, KRIT1, KLF3, MRPL49, UNKL, TNKS, RAB11A, PAN3, FASLG, SCML2, PSRC1, PDCD4, RAB22A, SKI, GID4, TGFBR2, MIA3, FIRRM, NECTIN3, KLF6, MAP2K3, MSL1, DNAJC16, BCL7A, OLR1, NYAP2, TRPM7
